Gene lists read by software from the paper's tables and supplementary files (Rummagene). Names were converted to human gene symbols, whatever the organism studied; row order is not kept.

Genes (22): APOL1 BHLHE40 BIRC3 BSG BST2 BTK CD14 CEBPB CEP55 CHMP2A CHMP2B CHMP3 CHMP4C CLEC5A CTSG CXCL8 CYCS DNMT1 DPEP1 EGFR ELAVL1 EZH2
Column: WJCO-15-329.nxml-Table_2-Gene

Genes (21): FOXP3 FPR2 GPX4 GZMA GZMB HMGB1 HSP90AA1 HSP90AB1 ICAM1 IKZF1 IL18 IL1B IL1RN KIF23 LY96 LYST MKI67 MPEG1 NAIP NDUFA13 NLRP3
Column: WJCO-15-329.nxml-Table_2-Gene_1

Genes (23): OSM PDCD6IP PGF PKM PLK1 PPARG PRDM1 PTEN PTGS2 RBBP7 SDHB SEZ6L2 SUGT1 TCEA3 TLR2 TREM1 TREM2 TRIM31 TUBB6 TXNIP VCAM1 VIM VPS4B
Column: WJCO-15-329.nxml-Table_2-Gene_2

Paper: PMC10915942
